Gene lists read by software from the paper's tables and supplementary files (Rummagene). Names were converted to human gene symbols, whatever the organism studied; row order is not kept.

Genes (29): AHNAK, APOL3, ARSA, ARSB, ATP5F1A, BCL2L2, CANX, CCDC43, CCDC69, CS, EIF1AX, FCRL6, GABARAP, GALNT10, HNRNPL, LAMC1, LCMT1, OSBPL2, PLPP5, PPP2R1A, PTP4A1, RSPH3, SHCBP1, SORT1, SUSD1, TRAK1, TRO, UQCC1, ZC3H10
Column: srep38262.nxml--Gene_ID
Caption: and in silico predicted mRNA target expression levels from transcriptomics analyses are shown in **Table 5**  Correlation and adjusted linear regressions between hsa-miR-122-5p and -885-5p and in silico predicted mRNA target expression levels from transcriptomics analysisnHsa-miR-122-5pCSARSBTRAK1PTP4A1CCDC69CCDC43BCL2L2LCMT1EIF1AXLAMC1SHCBP1SORT1CANXZC3H10PPAPDC1BGALNT10SUSD1ATP5A1Hsa-miR-885-5pGABARAPARSAAHNAKRSPH3OSBPL2UQCCHNRNPLTROFCRL6APOL3PPP2R1A

Paper: PMC5137183
